Paper: PMC7031776
Source: Rummagene, which extracts columns of genes from supplementary tables. Genes are given as human symbols even where the study used another organism, and not in the table's order.

Column: main.nxml--Unnamed_0
Caption: greater effect at the same dose compared to the inulin groups (P < 0.05) (**Table 2**)  Effects of KGC05P0 on basal and insulin action on gluconeogenesis pathway-related mRNA levels in HepG2 cells100IRS1PI3KAKTFoxO1PEPCKG6PaseGLUT2GCKPFKACC
Genes (6): IRS1 PCK2 GCK G6PC1 SLC2A2 AKT1
